Source: Rummagene, which extracts columns of genes from supplementary tables. Genes are given as human symbols even where the study used another organism, and not in the table's order.

Genes (432): ABCA1, ABHD8, ACOT9, ACSL1, ADAR, ADM, ADPRS, AIM2, AKIRIN2, AMOTL2, AMPD2, ANKFY1, ANKRD37, APOBEC3A, APOBEC3B, APOBEC3F, APOBEC3G, APOL1, APOL2, APOL3, APOL6, ARHGAP25, ARHGAP27, ARHGEF11, ARL5B, ASPNAT, ATF3, ATF5, ATP10A, ATP6V1H, AXL, BAG1, BATF2, BAZ1A, BCR, BLVRA, BLZF1, BMPR2, BNIP3, BRIP1, BST2, C1GALT1, CACNA1A, CALHM6, CARD16, CASP1, CASP10, CASP4, CBR1, CCDC194, CCL2, CCL3, CCL3L3, CCL4, CCL4L2, CCL5, CCL8, CCNA1, CCR1, CCR5, CCRL2, CD274, CD2AP, CD38, CD40, CD47, CD48, CD80, CEP131, CFB, CHMP5, CHRNB1, CHST12, CKAP4, CLDN23, CMPK2, CMTR1, CNDP2, CNP, COBL, COXFA4L3, CPEB2, CSRNP1, CTNNBL1, CTSL, CUL1, CXCL10, CXCL11, CXCL8, CXCL9, DCP1A, DDO, DDX60, DDX60L, DEFB1, DENND3, DHX58, DMXL1, DNAAF1, DNAJA1, DSP, DTX3L, DUSP5, DUSP7, DYNLT1, EIF2AK2, ELAVL4, EMP1, EPDR1, EPHB2, EPOP, EPSTI1, EREG, ETV7, EXOC3L1, EXOSC9, FADS1, FAP, FAS, FBXO6, FCGR1A, FFAR2, FMNL2, FOXQ1, FPR3, FXYD6, GASK1A, GBP1, GBP2, GBP3, GBP4, GBP5, GCH1, GJB2, GLT1D1, GMPR, GPD2, GPR180, GTPBP1, HAPLN3, HAVCR2, HCAR2, HEG1, HELZ2, HERC5, HERC6, HES4, HESX1, HIRA, HK2, HLA-F, HS3ST1, HSH2D, HTRA3, IFI16, IFI27, IFI35, IFI44, IFI44L, IFI6, IFIH1, IFIT1, IFIT2, IFIT3, IFIT5, IFITM1, IFITM2, IFITM3, IFNL1, IKBKE, IL10, IL15, IL15RA, IL17RD, IL1A, IL1B, IL27, IL7R, IRF1, IRF2, IRF7, IRF9, ISCA1, ISG15, ISG20, ITIH3, ITIH4, JAK2, JUP, KARS1, KCNMA1, KIAA0040, KITLG, KYNU, LAG3, LAP3, LCP2, LGALS3BP, LGALS9, LHFPL2, LRFN1, LRRC3, LY6E, LYSMD2, MAML2, MASTL, MCL1, MEP1A, MFN1, MICB, MLKL, MMAB, MOV10, MRPL17, MRPL40, MSR1, MT1E, MT1F, MT1G, MT1H, MT1M, MT1X, MT2A, MVB12B, MVK, MX1, MX2, MYCL, MYD88, MYL12A, MYO10, MYOF, NABP1, NAGK, NAMPT, NAPA, NBN, NCOA7, NDUFA9, NEURL3, NEXN, NFE2, NFE2L3, NIBAN1, NLRC5, NMI, NOD2, NREP, NT5C3A, NTNG2, NUPR1, OAS1, OAS2, OAS3, OASL, OPTN, OTOF, PALD1, PANX1, PARP10, PARP11, PARP12, PARP14, PARP9, PATL1, PAX5, PCGF5, PDCD1, PDE3B, PDGFRL, PHACTR4, PHF11, PI4K2B, PIK3AP1, PLA2G7, PLCB2, PLEK, PLEKHA6, PLOD2, PLSCR1, PMAIP1, PML, PNPT1, POLD1, PPM1K, PPP2R2A, PRKAG2, PSMA3, PSMA4, PSMB8, PSMB9, PSME1, PSME2, PTGS2, RAB20, RAB40C, RABAC1, RABGAP1L, RAD9A, RASGEF1B, RBCK1, RBM43, RCN1, RGS3, RHBDF2, RICTOR, RIGI, RIN2, RIPK2, RNF213, RSAD1, RSAD2, RTCB, RTP4, SAMD4A, SAMD9, SAMD9L, SAT1, SCARB2, SDS, SELENOI, SEMA4D, SERPING1, SHFL, SIGLEC1, SIPA1L3, SKI, SLAMF7, SLC12A8, SLC15A4, SLC18B1, SLC1A3, SLC25A28, SLC2A5, SLC30A1, SLC38A5, SLC43A3, SLFN12, SLFN12L, SLFN13, SLFN5, SMAD3, SMCHD1, SNX10, SP100, SP110, SP140, SP140L, SPATA13, SPATS2L, SPSB1, SPTLC2, SQOR, SRC, SRD5A1, SRGAP2, SRGAP2B, SRGAP2C, SSB, ST3GAL5, STAP1, STAT1, STAT2, STIMATE, STK17A, STOM, STX11, STX17, SYT15, TAGAP, TAP1, TAP2, TBX1, TDRD7, TENT4A, TENT5A, TFEC, TGM1, THEM6, THEMIS2, TLK2, TLNRD1, TLR3, TMEM140, TMEM255A, TMEM268, TMEM45A, TMEM50A, TNF, TNFAIP6, TNFSF10, TNFSF13B, TNFSF18, TNIK, TOR1B, TRAFD1, TRANK1, TRIL, TRIM14, TRIM21, TRIM22, TRIM25, TRIM31, TRIM5, TRIM69, TRIP4, TTC39B, TXNRD1, TYMP, UBA7, UBE2L6, UBE2S, UNC93B1, USP15, USP18, VAMP5, VSIG2, WARS1, WASHC4, WDFY1, WNT5B, XAF1, XRN1, ZBP1, ZC3H12C, ZC3HAV1, ZCCHC2, ZNF107, ZNF618, ZNF8, ZNFX1, ZNG1B
Column: Table_4.xlsx-Plan1-Gene_ID
Caption: 468 DEGs were identified, with 439 up-regulated and 29 down-regulated ( Figure 2B and **Table S4**)  Click here for additional data file

Genes (434): ABCA1, ABHD8, ACOT9, ACSL1, ADAR, ADM, ADPRS, AIM2, AKIRIN2, AMOTL2, AMPD2, ANKFY1, ANKRD37, APOBEC3A, APOBEC3B, APOBEC3F, APOBEC3G, APOL1, APOL2, APOL3, APOL6, ARHGAP25, ARHGAP27, ARHGEF11, ARL5B, ASPNAT, ATF3, ATF5, ATP10A, ATP6V1H, AXL, BAG1, BATF2, BAZ1A, BCR, BLVRA, BLZF1, BMPR2, BNIP3, BRIP1, BST2, C1GALT1, CACNA1A, CALHM6, CARD16, CASP1, CASP10, CASP4, CBR1, CCL2, CCL3, CCL3L1, CCL4, CCL4L2, CCL5, CCL8, CCNA1, CCR1, CCR5, CCRL2, CD274, CD2AP, CD38, CD40, CD47, CD48, CD80, CEP131, CFB, CHMP5, CHRNB1, CHST12, CKAP4, CLDN23, CMPK2, CMTR1, CNDP2, CNP, COBL, COXFA4L3, CPEB2, CSRNP1, CTNNBL1, CTSL, CUL1, CXCL10, CXCL11, CXCL8, CXCL9, DCP1A, DDO, DDX60, DDX60L, DEFB1, DENND3, DHX58, DMXL1, DNAAF1, DNAJA1, DSP, DTX3L, DUSP5, DUSP7, DYNLT1, EIF2AK2, ELAVL4, EMP1, EPDR1, EPHB2, EPOP, EPSTI1, EREG, ETV7, EXOC3L1, EXOSC9, FADS1, FAP, FAS, FBXO6, FCGR1A, FFAR2, FMNL2, FOXQ1, FPR3, FXYD6, GASK1A, GBP1, GBP2, GBP3, GBP4, GBP5, GCH1, GJB2, GLT1D1, GMPR, GPD2, GPR180, GTPBP1, H2AC18, HAPLN3, HAVCR2, HCAR2, HEG1, HELZ2, HERC5, HERC6, HES4, HESX1, HIRA, HK2, HLA-F, HS3ST1, HSH2D, HTRA3, IFI16, IFI27, IFI35, IFI44, IFI44L, IFI6, IFIH1, IFIT1, IFIT2, IFIT3, IFIT5, IFITM1, IFITM2, IFITM3, IFNL1, IKBKE, IL10, IL15, IL15RA, IL17RD, IL1A, IL1B, IL27, IL7R, IRF1, IRF2, IRF7, IRF9, ISCA1, ISG15, ISG20, ITIH3, ITIH4, JAK2, JUP, KARS1, KCNMA1, KIAA0040, KITLG, KYNU, LAG3, LAP3, LCP2, LGALS3BP, LGALS9, LHFPL2, LRFN1, LRRC3, LY6E, LYSMD2, MAML2, MASTL, MCL1, MEP1A, MFN1, MICB, MLKL, MMAB, MOV10, MRPL17, MRPL40, MSR1, MT1E, MT1F, MT1G, MT1H, MT1M, MT1X, MT2A, MVB12B, MVK, MX1, MX2, MYCL, MYD88, MYL12A, MYO10, MYOF, NABP1, NAGK, NAMPT, NAPA, NBN, NCOA7, NDUFA9, NEURL3, NEXN, NFE2, NFE2L3, NIBAN1, NLRC5, NMI, NOD2, NREP, NT5C3A, NTNG2, NUPR1, OAS1, OAS2, OAS3, OASL, OPTN, OTOF, PALD1, PANX1, PARP10, PARP11, PARP12, PARP14, PARP9, PATL1, PAX5, PCGF5, PDCD1, PDE3B, PDGFRL, PHACTR4, PHF11, PI4K2B, PIK3AP1, PLA2G7, PLCB2, PLEK, PLEKHA6, PLOD2, PLSCR1, PMAIP1, PML, PNPT1, POLD1, PPM1K, PPP2R2A, PRKAG2, PSMA3, PSMA4, PSMB8, PSMB9, PSME1, PSME2, PTGS2, RAB20, RAB40C, RABAC1, RABGAP1L, RAD9A, RASGEF1B, RBCK1, RBM43, RCN1, RGS3, RHBDF2, RICTOR, RIGI, RIN2, RIPK2, RNF213, RSAD1, RSAD2, RTCB, RTP4, SAMD4A, SAMD9, SAMD9L, SAT1, SCARB2, SCO2, SDS, SELENOI, SEMA4D, SERPING1, SHFL, SIGLEC1, SIPA1L3, SKI, SLAMF7, SLC12A8, SLC15A4, SLC18B1, SLC1A3, SLC25A28, SLC2A5, SLC30A1, SLC38A5, SLC43A3, SLFN12, SLFN12L, SLFN13, SLFN5, SMAD3, SMCHD1, SNX10, SOD2, SP100, SP110, SP140, SP140L, SPATA13, SPATS2L, SPSB1, SPTLC2, SQOR, SRC, SRD5A1, SRGAP2, SRGAP2B, SRGAP2C, SSB, ST3GAL5, STAP1, STAT1, STAT2, STIMATE, STK17A, STOM, STX11, STX17, SYT15, TAGAP, TAP1, TAP2, TBX1, TDRD7, TENT4A, TENT5A, TFEC, TGM1, THEM6, THEMIS2, TLK2, TLNRD1, TLR3, TMEM140, TMEM255A, TMEM268, TMEM45A, TMEM50A, TNF, TNFAIP6, TNFSF10, TNFSF13B, TNFSF18, TNIK, TOR1B, TRAFD1, TRANK1, TRIL, TRIM14, TRIM21, TRIM22, TRIM25, TRIM31, TRIM5, TRIM69, TRIP4, TTC39B, TXNRD1, TYMP, UBA7, UBE2L6, UBE2S, UNC93B1, USP15, USP18, VAMP5, VSIG2, WARS1, WASHC4, WDFY1, WNT5B, XAF1, XRN1, ZBP1, ZC3H12C, ZC3HAV1, ZCCHC2, ZNF107, ZNF618, ZNF8, ZNFX1, ZNG1B
Column: Table_4.xlsx-Plan1-symbol
Caption: 468 DEGs were identified, with 439 up-regulated and 29 down-regulated ( Figure 2B and **Table S4**)  Click here for additional data file

Paper: PMC8062726
